Paper: PMC4181377
Source: Rummagene, which extracts columns of genes from supplementary tables. Genes are given as human symbols even where the study used another organism, and not in the table's order.

Column: v1.xml-Table_1-Genesymbol
Genes (6): BCAR3, FOXA1, FOXB2, GRIK5, MGST3, OLIG3
